Paper: PMC10770036
Source: Rummagene, which extracts columns of genes from supplementary tables. Genes are given as human symbols even where the study used another organism, and not in the table's order.

Column: 41419_2023_6303_MOESM1_ESM.docx-0-Gene
Caption: that PARP/HDACi treatment can reduce the migration of the cells (Fig. 4C and Fig. **S1A**)  Revised Supporting Information
Genes (15): B2M BRCA1 CCL5 CD274 CT45A1 CXCL10 GAPDH HLA-A HLA-B PSMB8 PSMB9 RAD51 SPANXB1 TAP1 TAP2
